Gene lists read by software from the paper's tables and supplementary files (Rummagene). Names were converted to human gene symbols, whatever the organism studied; row order is not kept.

Genes (13): ANGPTL4, ELOVL7, FADS2, ACAD11, OXSM, DBI, DGAT2, CYP4B1, FADS1, GAPDH, ACADSB, ACSBG2, ABHD6
Column: Table_2.docx-0-Genes; Table_1.docx-1-Genes
Caption: Mix (Code No.4367659, Life Technologies, NY, USA). Primers used for amplification are listed in **Supplementary Table S2**  Click here for additional data file

Genes (140): LAMC3, HSPA5, ENPP2, CD3E, STAT4, LAMA1, EIF2AK2, LRP2, ID2, MKNK2, KCNJ11, ABCG1, DGAT2, UGT8, IL2RB, COL18A1, PTPRR, RASGRF2, PSAT1, KCNK3, DUSP8, UROC1, TNFRSF6B, SQLE, ADSS2, DGKI, SLC6A19, PRKCQ, SFRP1, KCNU1, POLE, RYR3, HTR4, FHL1, E2F1, CLDN19, GAB2, PPAT, HAL, KMO, ASAH2, SGMS1, CLDN10, IL18, TYR, TCF7, PLA2G1B, FADS2, CDO1, SCARB1, ADA, ASS1, GRM5, ITPR3, MAD2L1, GH1, P2RX5, GPT2, COL6A3, DBI, MMP7, ABCG4, ETNPPL, MYC, SMAD7, ABCG8, NTSR1, LAMA3, ALAS1, THBS2, MYBL1, KCNMB2, FGFR3, TLR3, PDIA4, ADRA1B, WNT9A, PITX2, GCAT, RSAD2, TLR5, ABCG5, OXSM, ENO2, SLC26A4, IL20RA, FABP7, AMDHD1, CD247, CTLA4, CHKA, INHBA, CD40LG, SLC2A2, CCR9, HPGDS, ABCC4, FGF14, ETNK2, DUSP5, HTR2A, CERS1, PRKAG2, FGF23, AGPAT2, TRHR, CGA, TNFRSF13B, KCND2, AOX1, NSDHL, MAP3K8, ITGB5, DHCR7, MMP9, LAMB2, HSP90B1, HTR1F, ACSBG2, PRKCE, ITK, GLDC, GGT7, GLUL, ABCA12, CAT, PRICKLE2, SOCS3, ANGPTL4, SARDH, LIPG, LAMA2, GFPT2, CD80, ADORA3, WIF1, MSMO1, NEU2, TMPRSS13, PRL
Column: Table_4.xlsx-Thr-D_vs_Thr-S-Unnamed_1
Caption: Thr-S group, of which nine genes were upregulated and 20 genes were downregulated ( **Supplementary Table 4A**)  Click here for additional data file

Genes (117): CREB3L1, CACNB2, PSD3, RSAD2, SPHK1, PDE1A, AMPH, IL2RB, EDA, LAMC2, CDKN1A, CACNA2D3, TYR, IL20RA, KPNA2, CLDN3, P2RX7, ST8SIA5, IL10RA, DUSP8, FGF23, CCNA1, HEXA, ENO2, CHKA, KCNK3, NRG3, SLC6A19, DUOX2, CCNE2, ABCG5, LAMA3, ABCG8, CSF3R, EDA2R, WNT16, GFPT2, CD28, SHC3, ABCB11, FOS, KCNU1, GRIA3, HSP90B1, CACNA1D, ITGB8, OPRD1, THBS2, COL6A6, KMO, HTR1F, MMP7, KCNE3, PSAT1, TFRC, FADS2, MLKL, PTPRR, IDH1, PRL, GRK4, NTSR1, GPX3, HTR4, ACSBG1, ABCA12, SLC26A4, CAT, ASAH2, PLA2G1B, CERS1, HBEGF, FGF14, EIF4EBP1, AMDHD1, FADS1, GLDC, P2RX2, SLC25A4, CERS6, ETNPPL, FTCD, HRH1, SH3KBP1, RASGRF2, TRHR, HAL, PRKAG2, SFRP2, SLC16A10, ACE2, ADRA1B, ABCG4, MYC, VANGL1, LAMB4, OXSM, ABCC2, BDNF, INHBA, TMPRSS4, CLDN10, IRAG1, SPP1, IL18, IL22RA1, CCL28, TNFRSF6B, CGA, FGFR3, MMP9, SOCS3, ETNK2, DGAT2, LPAR3, CCR6, TCF7
Column: Table_4.xlsx-Thr-D_vs_Pair-F-Unnamed_1
Caption: Thr-S group, of which nine genes were upregulated and 20 genes were downregulated ( **Supplementary Table 4A**)  Click here for additional data file

Genes (87): SOCS3, DUSP5, DBI, GK, RIPK2, CDKN1A, CLDN23, PLK1, PTPRR, SCD5, ITGB8, CD80, CLDN3, RRM2, RYR3, ABCB6, HEXA, GRM5, ITGB5, AGXT, WNT9A, FGF12, ADRB1, GADD45A, IRAG1, ASAH2, CCNA1, KCNQ1, GLA, GUCY1A2, ABCG1, COL18A1, P2RX5, PITX2, IL10RA, ALAS1, PRICKLE2, FGF1, CACNA2D3, SARDH, PRKCE, TP53I3, AGPAT2, CCNA2, SMAD9, CD74, AOX1, CSF3R, ACE2, LAMC2, WNT6, CREB3L1, SLC25A4, NEU2, ID2, SLC38A2, WIF1, COL6A6, CD3E, VWF, CLDN5, CTSD, LAMB4, COL17A1, TAP2, FABP7, FASLG, SFRP2, KIT, LPAR3, KITLG, TP73, E2F1, SMAD7, CACNB2, LAMB2, HTR2A, COL4A4, P2RX2, S1PR4, SPP1, HOMER3, MOGAT1, LAMC3, HGF, PLD1, HSP90B1
Column: Table_4.xlsx-Pair-F_vs_Thr-S-Unnamed_1
Caption: Thr-S group, of which nine genes were upregulated and 20 genes were downregulated ( **Supplementary Table 4A**)  Click here for additional data file

Genes (677): PLEKHA1, TMEM243, ANKRD6, PCBP3, NQO1, CTLA4, ADAMTSL2, DHX32, MDFIC, VAT1L, LAPTM4B, AMPH, GLUL, DNAAF19, TDRP, EML5, KRT19, ACOD1, TK1, PATZ1, NPHS2, RFX4, SARDH, PYROXD2, CCNG2, GPR155, SSTR1, METTL5, SCRN1, VCPKMT, NINJ1, ENOX1, ABCA12, RAB32, RSAD2, PSAT1, CAPN9, AHSG, TLL1, GABRA4, PRL, IL2RB, SLC41A2, MTHFD1, LAMA2, ARFRP1, ETV4, MYBL1, MSMO1, HSPA5, CMPK2, RTEL1, A2M, HTR4, BLTP3B, USP18, RHOB, DRP2, GEM, PSD3, TDRD1, DLX5, HMGCL, SOBP, MAP3K8, KIF18B, CRACD, ART5, ME3, PBK, ETNK2, RNF213, ATP13A2, FGF14, LRP11, IGFBP2, STK32B, CENPF, IRF4, LRRC38, CFAP36, SH3KBP1, PRR11, DNAH8, CD3E, CBS, AQP3, KIF6, GCAT, GGT7, NKAIN4, CMYA5, SLC17A8, APBB3, BICD1, BEAN1, VPS37A, ABCG1, TBC1D9, ELMOD3, ARHGEF10, MICU2, ASIC1, FGA, HAL, DPYS, PRDM14, ITK, CEP83, BCAS1, OTOP2, MCTP1, VWA3A, GFI1, WIF1, GLIPR1, NEFM, CHRNB4, MASP1, RASGEF1A, KCTD14, PRICKLE2, PODN, NRXN1, UFM1, COL23A1, FLVCR1, ADGRV1, TBX15, BACE1, MYO1A, DYNC1I1, IL20RA, MKNK2, EIF2AK2, CMTR2, ITIH5, FABP7, TMEM260, WDR88, SLC13A5, GALNTL6, HTR1F, FER1L6, SMIM12, DHCR7, SLC22A13, ZSWIM6, ACAP3, CD40LG, NID2, FMNL1, SRPX2, RERGL, P2RX5, AASS, ADORA3, BMX, RADIL, CHL1, EXOC3L4, CNST, TECTA, PPAT, ABLIM3, CASQ2, TFAP2C, QPCT, PRKCQ, ANGPTL4, PYCR3, FAM20C, SOCS3, CYTIP, ADSS2, TVP23A, COL28A1, DPP10, SLC35F1, MXRA5, INHBA, VAT1, KLHL6, LIPG, MAMDC2, GCH1, NCF2, GRID2IP, SEC61A1, PRPSAP2, RFC4, PMM1, KLHL32, TSPAN12, UBA5, CNMD, ADTRP, CD80, MAML3, RP2, PLP1, GAB2, C8A, SAMD12, GDAP1L1, MMP7, BCL11B, LAMB2, SLC25A47, STEAP2, LRP12, PCSK6, NTNG2, SEMA3E, ARVCF, PCDHAC1, ASAH2, AURKA, LAMP3, RPL22L1, SH3BP1, ADRA1B, EFHC2, MMP13, TFCP2L1, FRK, TRANK1, ZAP70, KLF11, SPAG16, PAPSS2, DTL, FGF23, BCKDHB, TIFA, FAM81B, WDR27, FGB, TMEM163, PLAT, MLKL, ABI3, LHFPL6, C1QTNF1, CPED1, CCDC15, PTPN14, GRIA3, GH1, PPM1H, CDCA7, RAB28, TSPAN32, RBP7, STAT4, ABHD6, UBASH3A, SLC23A3, TSPAN7, KIF21B, KCNK3, NMRK2, C1QTNF12, PPIL6, PDIA4, ATP8A2, NKAIN2, ABCG5, ARMC12, USP32, VPS13B, BCL2L15, GABRA6, SCNM1, SHCBP1, SLC9A2, MYH7B, DHTKD1, GJA4, KHDRBS3, TMPRSS13, LECT2, UTP6, STK32C, TRIM54, MYBPC1, STAT5B, PHOSPHO2, CCDC169, GPT2, SNTG2, UROC1, TMEM35B, PON2, MYO16, FGFR3, OXSM, IQGAP3, SAMD9L, TRUB1, CNRIP1, NWD1, ADAMTSL1, CLDN10, IL18, DIPK1B, CCR9, MYO1G, ARHGAP19, TNFRSF13B, KIF18A, PAX5, HUNK, ITGB5, RARA, FADS2, STMND1, BRINP2, TUB, HAUS2, PNPLA8, SPAG1, NSDHL, MCAM, GART, POPDC1, CNTNAP5, E2F1, CD247, MITD1, AK5, TENM1, MTMR7, PCDHAC2, KMO, DNAJB9, ARHGAP28, UPP1, NCOA4, MRPL34, SFRP1, NOXRED1, PLIN3, NOXO1, COL6A3, RHCG, ANKRD9, SCARF1, CCDC181, BHLHE40, ANKS6, CD74, NTSR1, TRHR, COL18A1, G0S2, GASK1B, GNG11, UNC5D, GPR137C, MREG, MAMDC4, SEC14L2, NTN4, KCNMB2, CAT, CFH, SMYD3, ACAD11, PLXNA4, CD2, SLC25A29, MFAP2, KCNAB2, GABRA5, HYOU1, SERPINI1, ADM, ARL6, NCKAP5, POSTN, NLGN3, ID2, TSPAN15, SLC2A2, LAMA1, KCND2, NRG3, CTNNA2, DDX60, SAMD9, BHMT, MCM5, USH1C, ALG12, EPHA7, AFP, CDK18, ALAS1, SLC6A19, GPR143, ATP6V0A4, HMGCS1, UBL7, COL9A2, SLC5A11, DUSP5, GRAP, GOLPH3L, ASB12, TSPAN9, IKZF3, PALS1, UNC5C, WNT9A, FSD1L, FBLIM1, GSC, LGALSL, EEF1A2, ALDH1L2, ARHGAP20, FHL1, ASS1, CCBE1, LAMC3, IFT46, PGGHG, ESRRB, KCNIP4, STOX1, GABRA2, GRM5, SGMS1, SDK2, METTL18, ERRFI1, AGT, HKDC1, IGF2BP3, CPZ, SCG2, PRKCE, AOX1, MMP9, TLR3, LRP2, NUCB2, CGA, TRPV3, SMAD7, FAM78A, ITPR3, PIBF1, MITF, DNASE1L3, CAV2, AVPR1A, IGF2BP1, LMTK1, KCNJ10, PGBD5, SLC34A1, CALHM2, ADA, HPRT1, GPATCH4, GAL3ST2, FGFR1, P3H4, ASB11, RNF150, TENM3, PKP2, TEKT3, HPGDS, FCHSD1, MEGF11, TMEM171, GLDC, TMEM237, ANKRD22, MMRN1, MXRA8, ENO4, TFDP2, DUSP8, AKAP6, SLIT1, SLC26A4, DTWD1, PHYHIPL, A2ML1, TNFRSF6B, PKD2L1, PRR5L, PIK3C2G, CLDN19, TMEM130, ACSBG2, KLF15, VASH2, FMO3, ANXA2, PITX2, ABCC4, CRTAM, KCNJ11, POPDC3, WDFY4, LIN7A, ENTPD2, SERPINA10, TPST2, UBE2QL1, PRKN, SQLE, CHTF18, PPM1K, UPRT, ELF3, APOD, DNAI2, REG4, CSF1R, THBS2, TRPS1, ITGAE, EPSTI1, PRKAG2, ABCG8, GP5, PLA2G1B, SVOP, SCARB1, PROSER2, RBP3, RFLNA, PPP1R9B, COL8A2, RIMS4, ALKBH4, LRWD1, ASCL4, SLC35C1, HTR2A, ESYT3, KCNG4, MATCAP2, DPEP1, UGT8, PKIG, PFKFB4, TMED3, DGAT2, CD226, CERS1, CDK3, CNTN4, CCDC40, LGALS3, TRIM67, SNX10, CEP70, PLPP7, BRAT1, STAP1, CLDN11, TP53I3, SLC22A2, C7, SLC25A48, ESPL1, SLC37A2, EDARADD, SUN2, ADAD1, TRIB1, CHKA, NINL, ALK, CDO1, DBI, GJB1, GUCA1B, KLF5, CLIC3, RYR3, RASGRF2, MEAK7, PCDHA3, AIF1L, SH3BGR, LAMA3, LRRN1, ITM2C, PAQR9, ETNPPL, PRMT8, GFPT2, ENO2, DEF6, MEI1, BTBD8, SLC22A4, ABCG4, SCN4A, CBFA2T2, BTG2, GRHL3, ACOT12, PDZD9, NQO2, ATPSCKMT, DGKI, RPGRIP1L, AGPAT2, MYC, DSG2, ZHX3, ATP2C2, COLEC12, CCDC83, EMILIN2, DLGAP2, LRGUK, DNAH11, GATA5, RPAIN, LRRC26, NFX1, RGS11, FGG, TYR, MRPL57, FAM228B, ENPP2, TCF7, CHRD, STOML3, CCDC191, ADAMTS15, PLXDC1, MASP2, KCNU1, PTPRR, DNAH9, GPRC5B, DNTTIP2, KLRG1, GPX1, BET1, NLRC3, SLC38A1, TLR5, IFT57, IDI1, ATIC, PIEZO1, SLC34A2, SLC35F4, SH2D1A, STAC, AMDHD1, NEU2, HSP90B1, UBXN10, COL20A1, DOK5, MAD2L1, CLCN4, POLE, MIB2, RUFY2, GNAT2, PGR, MPO
Column: Table_3.xlsx-Thr-D_vs_Thr-S-Supplemental_Table_3A
Caption: animals had 1,125 differentially expressed genes: 488 were upregulated and 637 were downregulated ( **Supplementary Table 3A**)  Click here for additional data file

Genes (606): KCNIP4, PNPLA6, AOX1, GDPD2, TAP2, RAD54L, SMAD7, DECR2, METTL24, ADPRHL1, FNDC9, CHST1, TTC9, CCNA1, AMER3, NAB2, CDT1, CBFA2T2, PKD2L1, CDKN2C, RRM2, ARFGEF3, TMEM260, TOX, USP18, PLAG1, CCDC15, PRDM14, GHSR, CNOT12, PLPP7, SPOCK3, AQP4, CD226, EFR3B, LOXL1, CFAP58, MAP3K7CL, SAXO4, CHD5, LAMC2, COL6A6, NWD1, S100A1, EPAS1, FMO4, WHRN, AURKA, SOD3, CLDN5, ITGB8, COL4A4, CEP83, ANGPTL5, WNT6, MTFR2, GPC3, S1PR4, ACE2, FGF1, LSM1, FEZ1, CPO, ERCC8, GHRHR, ASPM, PIWIL2, P2RX5, PTTG1IP, NUP210L, CYTIP, CRISP3, GALNTL6, FMNL1, CMTR2, KITLG, UPP1, GRHL3, PCP4, COLEC12, RHOC, LAMC3, OGFRL1, PGBD5, UBE2QL1, SRCIN1, LIN7A, MMP2, NUSAP1, LSM10, SCD5, SAXO1, FANCC, PARP3, GLA, FBXO6, DNER, SLC7A11, ABCB6, MTCL3, WDR86, ITGAE, PAQR9, CDKN1A, ALK, TOX3, NKAIN2, BOK, FANCG, EFNA3, LRRC26, PRICKLE2, RTEL1, IGF2BP1, CD74, TRHDE, GALNT9, TAFA5, SLC37A2, AGXT, ASAH2, GALNT3, SAMD9, COL1A1, SCARA3, RUNX1, EPPK1, KIT, DNAAF19, NOXRED1, PCNX2, GRIP1, FAM43A, SLC41A2, AFP, MAMDC4, IRF4, PRR11, AHDC1, KIF21B, TRUB2, VWF, RCAN2, LPAR3, AADAT, INKA2, FABP7, SLA2, MIS12, NUDT21, CPZ, SDHAF3, PLEKHD1, WNT9A, COL18A1, TTC39A, POLE, USH1G, GK, LAMB4, MRPL57, CNTLN, CDH17, GRK4, PON2, TRUB1, TENT5C, ALPI, AIF1L, PRSS12, PMM1, DUOX2, BARX2, SBF2, LDLRAD1, COL9A2, RERGL, CSRNP3, CEP19, P2RX2, SSUH2, TFAP2C, FANCE, KNL1, BTBD17, RYR3, SLIT3, TMCO6, PINK1, FBLIM1, ADRB1, VAT1, DACT1, EFNB2, SHTN1, GRHL2, TBC1D8, ESPL1, LGALS3, ALAS1, SHANK2, ADAMTS19, CSF3R, TRIM50, KCNIP2, DYNLT2, MATK, PITX2, PCSK1, WDR93, DNAH11, ITPRIPL2, SLC38A2, OCIAD2, TRANK1, KCNK3, R3HDML, SFRP2, ADGRV1, TRH, MXRA5, ACAD10, CD80, VSIG1, NEB, OIP5, SH3BP1, KPNA2, CTSD, GRM5, EHF, PHACTR3, MPND, DLGAP5, MORC4, RRP12, ABCG1, E2F1, LRRC52, TRIM35, NINL, ADAMTS10, UGP2, SNAP91, VWA3A, CENPF, MFAP2, VKORC1L1, IQGAP3, CLTRN, DRP2, EMILIN2, TBX15, SIDT1, ASB5, FLT3, SEMA4A, KCNQ1, PID1, FEN1, TIFA, TMEM108, FREM2, TFDP2, CREB3L1, MAST3, ACAP3, CARMIL2, TMEM116, CLDN23, APOD, DPYS, TOP2A, GPR143, VASH2, A2ML1, EPHA5, TDRP, GALNT4, FGFR1, GASK1B, UNC5C, RNF157, TMEM171, ARHGAP19, MAP2, CLIC6, RBP7, ORC1, KIF18B, KLHL14, KLHDC7A, EDA, TMEM139, FMN2, RGS14, SCUBE3, SLC22A4, HBEGF, NEU2, OLFML2B, STIL, NDUFC2, DHRS12, VSTM4, ABHD6, SMAD9, MPEG1, SLC25A4, HMMR, RARA, TMEM163, TP53I3, KIF15, NQO2, RIPPLY1, MCM8, SPIC, ADAM20, FGF12, RIMS3, THSD1, POLQ, SMYD3, FTCD, GPR20, ALDH1L2, CHRD, SGSH, TCN2, COPRS, STARD8, JPH3, CAMK1G, PRKCE, RIPK2, PUS7L, PRIMA1, MED8, LAMP5, NXPH4, SCN3B, KCNMB4, CILP, KRTCAP3, TNFRSF6B, EZR, SLC15A5, ART5, ABLIM3, CTLA4, CCDC12, PTCHD1, MREG, ESCO2, TRIM3, RABIF, IGF2BP3, RALYL, NLGN3, AGPAT2, MICU3, GUCA1B, KCTD16, MYT1L, ITM2C, OVOL2, B3GNT7, ITGA2B, EPCAM, ABHD11, INPP5F, LRAT, EDA2R, HEXA, MICAL2, DHX29, ITGB5, PCBP4, TLCD2, PRUNE2, TECTA, ASB12, DTL, LAMB2, ECEL1, SPTBN4, TXLNB, ZBTB16, CCNA2, BHMT, PROB1, ARPP21, ELMOD3, RACGAP1, ENTREP3, ADARB2, POC1B, MOGAT1, ID2, MYBL1, HTR1F, GADD45A, CTSK, SH3BGR, FLVCR1, HACD1, TNS4, PKP2, STPG1, KIF14, SPC25, ISLR, THEMIS2, FOXRED2, COL8A2, B2M, BBS2, SLC5A9, TMEM125, HSP90B1, HDAC9, MYO1A, CTNNA3, HUNK, GJA3, PPIL6, ADAMTS18, COL17A1, SPECC1, VEPH1, CD3E, LMO1, ACTG2, BLK, MCM3, HYI, EPHA7, SLC6A14, TRMT2B, IRAG1, GPR162, CCN6, TERT, CRTAM, SORBS2, SLC20A1, NEXMIF, TRIB1, PLD1, TNFRSF11B, CORO2A, RASL12, SLC51A, TP73, IFI30, ANLN, PLP1, AHI1, TMPRSS4, PLD5, NETO2, DCDC2, SARDH, RILP, CLCN4, TDRD1, EBF1, SIM2, MCM5, NUCB2, POU2AF1, CNST, SLC23A1, IL10RA, FAT2, PGGHG, HOMER3, PTTG1, KHDRBS3, NPHP4, DSP, CPED1, ASIC1, PTPRR, PCLO, LRRC75B, RSPH9, SPP1, PIK3R6, TMED6, CDCA3, SLC35F4, SLC23A3, PCDH20, CHL1, TMEM9, KCNS1, SAMD9L, STING1, PLEKHA2, HS3ST6, CACNA2D3, ROS1, FRMD6, TRPM6, FGF4, WIF1, CASP2, PELI2, UAP1, RFX4, HCLS1, DUSP5, DRD3, SLC5A11, PTPRT, DNAH1, TUSC3, PPM1H, BEAN1, CKAP2, HTR2A, HMCN2, NMRK2, LMO3, DNAJC12, HIGD2A, FAM228B, NQO1, CEND1, TTC14, GP5, HEPHL1, GUCY1A2, LHX8, PDZD9, BUB1B, ASXL2, SLC9A5, OGFOD1, FA2H, PBK, FASLG, VAT1L, DNAH5, KIF18A, WDFY4, ESYT3, CENPN, HHIPL1, PKP1, PTGES, PCSK6, SYT17, PIK3IP1, TMEM67, ALPK2, ERCC6L, NBEAL1, NEGR1, BUB1, ARL4C, PKHD1, CHRNA2, GJB7, CFAP36, DCTD, HEMK1, CLDN3, THSD7A, SEMA3C, BCL11A, TMTC2, DBI, MATN2, TPX2, GDAP1L1, DACT2, CD7, DSG2, MLPH, CLCN2, ASS1, SHCBP1, BAG2, PLXNA4, MUC13, AVPR1A, SOCS3, AFAP1L2, ADAMTSL3, CACNB2, PLK1, QPCT, PPP1R9B, PAX5, IFT57, HGF, TK1, TFPI, RBM43, IL11RA, DNAAF1, AGMAT, NT5M
Column: Table_3.xlsx-Pair-F_vs_Thr-S-Supplemental_Table_3B
Caption: animals had 1,125 differentially expressed genes: 488 were upregulated and 637 were downregulated ( **Supplementary Table 3A**)  Click here for additional data file

Genes (539): GART, SOD3, KCNE3, FGF4, KCNJ10, SORBS2, LIPF, TMCO6, ATP6V0A4, CNMD, LAPTM4B, ZSWIM6, RETREG1, NXPE3, MTHFD1, IL10RA, PARPBP, TRIM3, AGBL3, MSANTD3, IFT46, STAC, RSAD2, CASQ2, ELF3, IGFBP2, KCNIP2, TMEM67, LGR5, MTHFD1L, IMMP2L, PLCXD3, SLC16A7, SPP1, NINJ1, COL6A6, GRK4, MYBPC1, CDO1, DPP10, PHACTR3, OSGIN2, IDH1, ORMDL2, TSNAXIP1, KIFAP3, IFI30, CLDN10, SPIC, TMCC2, WDR27, SCUBE3, RIMS4, TTC14, CREB3L1, PHOSPHO2, FGG, DNAH1, SCRN1, MPND, CAT, CFH, DPEP1, RD3, DNAH8, MYO16, GALNT13, STARD5, BARX2, G0S2, BTBD8, FREM1, ERRFI1, EXOC4, MTMR7, TCF7, CLTRN, PHF21B, SYT6, AMPH, COL20A1, CHRNB4, BTLA, RASGRF2, KLRG1, HERC1, OAT, VANGL1, PTPRR, IL20RA, WNT16, CKAP2, MRPL57, CACNB2, TMEM108, LAMP5, KRT19, ABCG5, HKDC1, RORA, SLC25A29, INHBA, ARL9, PTTG1, FGA, DSP, MAN2A1, TRPM5, FARP1, MTFR2, MPP7, C7, PROSER2, KLF15, DRAM1, SLC14A2, APOBEC2, CABLES1, EEF1A2, ADARB2, GSC, HSP90B1, TSPAN9, NRG3, TBC1D9, PKIG, DPH6, SPHK1, SHC3, DNAI2, CTNNA3, TENM3, SLC35F1, IRAG1, DCX, ACTA1, BMP3, UCK2, CKAP2L, ARL4A, CNTN4, POPDC3, THBS2, TMED3, HBEGF, OGFOD1, CCNE2, PLA2G1B, GPX3, ENO2, AMDHD1, PPM1K, CCDC112, EPCAM, SOCS3, FAM20C, OLFML2B, AASS, RIPPLY1, CFAP58, SFRP2, FADS2, MDFIC, CMTM8, PODN, LAMP3, CDHR2, SLC6A20, SNX10, GHRHR, DHCR7, BCL6, MMP9, TNFRSF6B, CLDN3, CERS1, PIK3C2G, HOPX, CDKN1A, SLC6A14, DRC1, STING1, SLIT3, TUB, GDPD2, ATP13A5, CETN3, OPRD1, SHTN1, KCNK3, LCA5L, CRIP2, ABCG8, TOP2A, CCR6, PCDH15, FGB, RHOB, PSAT1, STK32B, ABTB3, PBK, RPGRIP1L, HTR4, NOXO1, SLC6A13, NRXN1, NKAIN4, THNSL1, WASF3, MMP7, CCNA1, NMNAT2, MEST, GNG11, SIM2, SH3KBP1, RBM43, CHRM4, MMEL1, ZBTB16, SLC2A12, FAM117A, ABTB2, XDH, CGA, HIGD2A, NFKBIZ, MOB2, UPP2, GRIA3, PPAT, HTR1F, RRBP1, SLC25A47, FABP4, ADAMTS19, TRPM6, PYCR3, ST8SIA5, ABCG4, ADRA1B, SLC9A2, ABCB11, EIF4E3, SAMD15, ANKRD6, FAM163B, SLC6A18, PIEZO1, ECEL1, BCAS1, HRH1, MAP3K7CL, ACOD1, LAMC2, CERS6, RASGEF1A, GOLPH3L, MCCC1, TSPAN5, NCKAP5, MFAP2, HORMAD1, ARL6, PNLDC1, CD28, IL22RA1, DRD3, GPR65, TCTN2, PRPSAP2, SCN4A, ADAMTSL3, ENPP2, MIS12, DNAJC12, DHX32, CLIC6, TUBGCP5, TBC1D19, RAB42, CACNA2D3, SLC4A11, NUDT4, FGF14, DNAAF4, ETNPPL, ABCC2, RELL1, CDT1, ESRRB, ACOT12, ETV4, ETFBKMT, CSF3R, MND1, TMEM178A, TNS4, NID2, CACNA1D, LAMA3, SPAG1, EXD1, LECT2, USH1G, SERPINB1, DPYS, AQP4, SRA1, ADM, KCNMB4, SRCIN1, ADAMTSL2, SOX5, PLD5, IL18, ABCA12, ANK2, DGAT2, CACNA1H, ROS1, CKB, KCNB1, PRUNE2, MASP2, WHRN, MAP9, OGFRL1, MBLAC2, STMND1, FGFRL1, FADS1, RPH3AL, ENTPD2, PTCHD1, KIF6, DYNLT2B, SLC16A10, ABHD11, CHADL, RYBP, SLC13A5, IL11RA, KMO, TYR, PSD3, GRID2IP, KCNU1, BCL2L15, POPDC1, C1QTNF1, GPA33, ARFRP1, COLQ, ASAH2, ENOX1, B4GALT2, PRL, KLF3, DHTKD1, ADAMTSL1, DUOX2, CHGB, LCT, MUC13, PRMT8, BAIAP2L2, PDCD1LG2, OXSM, ADAM20, LGALS3, METTL18, RBP7, ARFGEF3, TNIP3, ETNK2, CDK14, MIB2, ELOVL7, EPAS1, NEFM, QSOX1, STOML3, PRKAG2, SEMA3E, ELMOD1, PTPRN2, NCF4, NOX4, BRINP2, BCKDHB, STAP1, ITGB8, P2RX2, MLKL, METTL5, LRRC73, PRSS12, SLC48A1, TRIM35, REG4, TGFBI, PCBP3, WDR88, MGP, FBXW10, FSD1L, MYC, ZNF704, TMPRSS4, NEK11, ZNF142, PCDHAC1, ARHGEF10, GLDC, MMP13, F3, ENTREP1, MAPK13, SPI1, EDA2R, IL2RB, UNC5C, MAST3, UBXN10, KALRN, ANKRD66, EFHC2, DNAH9, RPAIN, ANKFN1, CBS, AARSD1, WDR24, DRC5, TSPAN32, NTSR1, LPAR3, MORN5, GABRA4, RNF2, NPAS2, SLC34A2, MYO1A, RAB32, MEGF11, FOS, B3GNT7, TDRD1, CDH4, SLC22A2, TRHR, ACE2, RHCG, ACSBG1, PTPN14, NCF2, MRPL34, C8A, ZDHHC1, SLC25A4, EZR, FEV, FMO3, SLC34A1, TRHDE, ABCA4, STPG1, SAMD12, CCDC39, PDE1A, STOX1, CHGA, RCAN2, TTC34, FGFR3, HAL, SLC26A4, NOXRED1, CCL28, TRPM8, LY86, ANGPTL5, DUSP8, SBK1, CD274, TMEM237, KIF17, SGSH, CASTOR2, EDA, IGF2BP1, PAPSS2, SLC15A5, HEXA, GRHL2, ASTE1, P2RX7, KPNA2, GFPT2, CAMKMT, MICAL2, MED8, HS3ST6, ACSS1, RNF208, CCDC68, BDNF, EIF4EBP1, ERCC6L, BTG2, ABHD8, CHKA, SLC2A9, DNER, SNTG2, OLFML1, FGF23, POSTN, SOX8, DIPK1B, LAMB4, TAGLN2, FTCD, TFRC, PRSS35, TSTD3P, KCNG4, MCM8, PIANP, SCN1A, RSPH9, ANXA2, DAPK2, SLC25A48, SLC6A19, PALS1, TDRD6
Column: Table_3.xlsx-Thr-D_vs_Pair-F-Supplemental_Table_3C
Caption: animals had 1,125 differentially expressed genes: 488 were upregulated and 637 were downregulated ( **Supplementary Table 3A**)  Click here for additional data file

Genes (26): STAT4, MAP3K8, WIF1, PRKCE, GCAT, IL18, FABP7, ITPR3, FGF14, SOCS3, CD80, ABCG8, PRKCQ, MYBL1, FADS2, GLUL, ENO2, SMAD7, GGT7, ASAH2, PLA2G1B, HAL, ACSBG2, TNFRSF13B, AGPAT2, DHCR7
Column: Table_5.xlsx-kegg_of_Thr-D_vs_Thr-S-Unnamed_7
Caption: In addition, genes involved in amino acid biosynthesis were downregulated by threonine deprivation ( **Supplementary Table 5A**)  Click here for additional data file

Genes (34): MAP3K8, SLC6A19, ANGPTL4, CAT, PSAT1, ACSBG2, KMO, CDO1, PLA2G1B, MSMO1, FHL1, MAD2L1, ID2, AGPAT2, GFPT2, CD80, PRKCE, MMP7, IL18, ABCG1, LIPG, ASS1, ITPR3, GLDC, DGKI, SOCS3, EIF2AK2, UGT8, HPGDS, LAMA1, OXSM, TNFRSF13B, UROC1, HTR4
Column: Table_5.xlsx-kegg_of_Thr-D_vs_Thr-S-Unnamed_8
Caption: In addition, genes involved in amino acid biosynthesis were downregulated by threonine deprivation ( **Supplementary Table 5A**)  Click here for additional data file

Genes (26): HTR4, SLC2A2, AMDHD1, CD247, GPT2, ACSBG2, GH1, WNT9A, PRKCE, DGAT2, CD40LG, CAT, KCNJ11, INHBA, PSAT1, UGT8, NSDHL, SOCS3, AGPAT2, GLDC, ASS1, COL18A1, CGA, ABCC4, FGFR3, TYR
Column: Table_5.xlsx-kegg_of_Thr-D_vs_Thr-S-Unnamed_9
Caption: In addition, genes involved in amino acid biosynthesis were downregulated by threonine deprivation ( **Supplementary Table 5A**)  Click here for additional data file

Genes (29): HSP90B1, NEU2, ADRA1B, ABCG5, HPGDS, EIF2AK2, SFRP1, GLUL, ASS1, CD40LG, TNFRSF13B, AOX1, PRKAG2, PTPRR, OXSM, CD3E, COL6A3, CHKA, TLR5, CTLA4, SLC2A2, FADS2, E2F1, CLDN10, GH1, KCND2, WNT9A, ENPP2, PRKCE
Column: Table_5.xlsx-kegg_of_Thr-D_vs_Thr-S-Unnamed_10
Caption: In addition, genes involved in amino acid biosynthesis were downregulated by threonine deprivation ( **Supplementary Table 5A**)  Click here for additional data file

Genes (28): NTSR1, PRKCE, GPT2, ADA, FGFR3, SLC2A2, GAB2, KCNMB2, AOX1, ABCA12, PITX2, CLDN19, DBI, SLC26A4, DGKI, CERS1, CTLA4, SQLE, TLR5, GLUL, ADRA1B, STAT4, IL2RB, CGA, CD40LG, PRICKLE2, RSAD2, MMP9
Column: Table_5.xlsx-kegg_of_Thr-D_vs_Thr-S-Unnamed_11
Caption: In addition, genes involved in amino acid biosynthesis were downregulated by threonine deprivation ( **Supplementary Table 5A**)  Click here for additional data file

Genes (19): KCNK3, GFPT2, PLA2G1B, RYR3, KCNU1, ABCG4, MYC, SARDH, TCF7, ADORA3, LAMA2, HSP90B1, SGMS1, INHBA, IL20RA, CD40LG, TLR3, GPT2, ADSS2
Column: Table_5.xlsx-kegg_of_Thr-D_vs_Thr-S-Unnamed_12
Caption: In addition, genes involved in amino acid biosynthesis were downregulated by threonine deprivation ( **Supplementary Table 5A**)  Click here for additional data file

Genes (15): PDIA4, SCARB1, CERS1, ETNPPL, KCNMB2, DUSP5, IL2RB, CD3E, PPAT, LAMC3, ABCG5, ALAS1, TRHR, MYC, PRL
Column: Table_5.xlsx-kegg_of_Thr-D_vs_Thr-S-Unnamed_13
Caption: In addition, genes involved in amino acid biosynthesis were downregulated by threonine deprivation ( **Supplementary Table 5A**)  Click here for additional data file

Genes (15): GRM5, ABCG8, ETNK2, IL2RB, CCR9, GH1, KCNJ11, KCNU1, ITK, SGMS1, LRP2, TMPRSS13, SCARB1, STAT4, PRKAG2
Column: Table_5.xlsx-kegg_of_Thr-D_vs_Thr-S-Unnamed_14
Caption: In addition, genes involved in amino acid biosynthesis were downregulated by threonine deprivation ( **Supplementary Table 5A**)  Click here for additional data file

Genes (10): TLR3, LAMA3, P2RX5, RASGRF2, AOX1, ADORA3, SCARB1, HTR2A, PRL, CD3E
Column: Table_5.xlsx-kegg_of_Thr-D_vs_Thr-S-Unnamed_15
Caption: In addition, genes involved in amino acid biosynthesis were downregulated by threonine deprivation ( **Supplementary Table 5A**)  Click here for additional data file

Genes (5): CCR9, POLE, MYC, HTR2A, MKNK2
Column: Table_5.xlsx-kegg_of_Thr-D_vs_Thr-S-Unnamed_18
Caption: In addition, genes involved in amino acid biosynthesis were downregulated by threonine deprivation ( **Supplementary Table 5A**)  Click here for additional data file

Genes (24): CDKN1A, OPRD1, PLA2G1B, ACE2, CREB3L1, GPX3, TMPRSS4, ACSBG1, GRK4, PTPRR, HTR4, SPP1, SLC25A4, ABCB11, HAL, LAMB4, PSAT1, SOCS3, ST8SIA5, CACNB2, FADS2, SH3KBP1, SPHK1, VANGL1
Column: Table_5.xlsx-kegg_of_Thr-D_vs_Pair-F-Unnamed_7
Caption: In addition, genes involved in amino acid biosynthesis were downregulated by threonine deprivation ( **Supplementary Table 5A**)  Click here for additional data file

Genes (24): KMO, NTSR1, OXSM, ABCG5, FGF14, EIF4EBP1, ABCC2, CD28, CACNB2, FOS, CREB3L1, DUOX2, KCNE3, HEXA, ETNPPL, GRK4, KCNU1, ACSBG1, WNT16, FTCD, KPNA2, PLA2G1B, IL22RA1, ASAH2
Column: Table_5.xlsx-kegg_of_Thr-D_vs_Pair-F-Unnamed_8
Caption: In addition, genes involved in amino acid biosynthesis were downregulated by threonine deprivation ( **Supplementary Table 5A**)  Click here for additional data file

Genes (26): WNT16, PLA2G1B, SLC25A4, CCL28, CHKA, ENO2, CCNE2, CLDN3, HSP90B1, MMP7, CREB3L1, MLKL, FGFR3, SPHK1, CACNA1D, HTR4, DGAT2, CERS6, AMDHD1, SLC16A10, GFPT2, IL18, SHC3, ABCG8, CAT, FADS1
Column: Table_5.xlsx-kegg_of_Thr-D_vs_Pair-F-Unnamed_9
Caption: In addition, genes involved in amino acid biosynthesis were downregulated by threonine deprivation ( **Supplementary Table 5A**)  Click here for additional data file

Genes (21): ABCG8, FGFR3, IDH1, SLC6A19, SPP1, DUSP8, HRH1, ABCG5, CREB3L1, TCF7, CACNA2D3, SFRP2, CGA, CERS1, IL10RA, SOCS3, GLDC, SHC3, NRG3, OXSM, GRIA3
Column: Table_5.xlsx-kegg_of_Thr-D_vs_Pair-F-Unnamed_10
Caption: In addition, genes involved in amino acid biosynthesis were downregulated by threonine deprivation ( **Supplementary Table 5A**)  Click here for additional data file

Genes (16): IL20RA, CACNA2D3, COL6A6, LPAR3, BDNF, CERS1, HBEGF, FOS, P2RX2, CDKN1A, ETNK2, KCNK3, PSD3, TYR, ABCA12, TCF7
Column: Table_5.xlsx-kegg_of_Thr-D_vs_Pair-F-Unnamed_11
Caption: In addition, genes involved in amino acid biosynthesis were downregulated by threonine deprivation ( **Supplementary Table 5A**)  Click here for additional data file

Genes (14): IRAG1, FOS, CREB3L1, CERS6, EDA2R, MYC, RSAD2, ABCG4, PRKAG2, MMP9, CACNA1D, CLDN10, SHC3, HSP90B1
Column: Table_5.xlsx-kegg_of_Thr-D_vs_Pair-F-Unnamed_12
Caption: In addition, genes involved in amino acid biosynthesis were downregulated by threonine deprivation ( **Supplementary Table 5A**)  Click here for additional data file

Genes (10): CDKN1A, SLC26A4, KCNU1, CACNA1D, COL6A6, FOS, TFRC, MMP9, IL10RA, IL18
Column: Table_5.xlsx-kegg_of_Thr-D_vs_Pair-F-Unnamed_13
Caption: In addition, genes involved in amino acid biosynthesis were downregulated by threonine deprivation ( **Supplementary Table 5A**)  Click here for additional data file

Genes (8): HBEGF, CACNA1D, TRHR, IL2RB, ADRA1B, IL22RA1, CCNE2, CCNA1
Column: Table_5.xlsx-kegg_of_Thr-D_vs_Pair-F-Unnamed_14
Caption: In addition, genes involved in amino acid biosynthesis were downregulated by threonine deprivation ( **Supplementary Table 5A**)  Click here for additional data file

Genes (8): P2RX7, HTR1F, CCR6, AMPH, IL20RA, CDKN1A, BDNF, ADRA1B
Column: Table_5.xlsx-kegg_of_Thr-D_vs_Pair-F-Unnamed_15
Caption: In addition, genes involved in amino acid biosynthesis were downregulated by threonine deprivation ( **Supplementary Table 5A**)  Click here for additional data file

Genes (6): IL2RB, THBS2, PRL, MYC, CACNA1D, PDE1A
Column: Table_5.xlsx-kegg_of_Thr-D_vs_Pair-F-Unnamed_16
Caption: In addition, genes involved in amino acid biosynthesis were downregulated by threonine deprivation ( **Supplementary Table 5A**)  Click here for additional data file

Genes (5): LAMC2, FGF23, CSF3R, CACNA1D, PRL
Column: Table_5.xlsx-kegg_of_Thr-D_vs_Pair-F-Unnamed_17
Caption: In addition, genes involved in amino acid biosynthesis were downregulated by threonine deprivation ( **Supplementary Table 5A**)  Click here for additional data file

Genes (14): SOCS3, WNT9A, SLC25A4, SCD5, VWF, AGPAT2, GLA, WNT6, FASLG, GK, ASAH2, CCNA1, TAP2, SMAD7
Column: Table_5.xlsx-kegg_of_Pair-F_vs_Thr-S-Unnamed_8
Caption: In addition, genes involved in amino acid biosynthesis were downregulated by threonine deprivation ( **Supplementary Table 5A**)  Click here for additional data file

Genes (19): NEU2, HEXA, KIT, GK, PTPRR, PRKCE, SOCS3, WNT6, PITX2, GLA, CCNA2, COL6A6, KITLG, CDKN1A, CD74, ALAS1, CD80, DBI, PLK1
Column: Table_5.xlsx-kegg_of_Pair-F_vs_Thr-S-Unnamed_9
Caption: In addition, genes involved in amino acid biosynthesis were downregulated by threonine deprivation ( **Supplementary Table 5A**)  Click here for additional data file

Genes (17): LAMB4, PRKCE, CREB3L1, SFRP2, SARDH, ACE2, CACNB2, IL10RA, P2RX2, GLA, AGPAT2, HOMER3, HEXA, ABCG1, CLDN23, GADD45A, CD3E
Column: Table_5.xlsx-kegg_of_Pair-F_vs_Thr-S-Unnamed_10
Caption: In addition, genes involved in amino acid biosynthesis were downregulated by threonine deprivation ( **Supplementary Table 5A**)  Click here for additional data file

Genes (16): CREB3L1, WNT9A, AGXT, TP73, SLC38A2, PRICKLE2, SCD5, IRAG1, S1PR4, ID2, ABCB6, CDKN1A, CD80, FASLG, RIPK2, FABP7
Column: Table_5.xlsx-kegg_of_Pair-F_vs_Thr-S-Unnamed_11
Caption: In addition, genes involved in amino acid biosynthesis were downregulated by threonine deprivation ( **Supplementary Table 5A**)  Click here for additional data file

Genes (12): FGF12, GRM5, RYR3, CDKN1A, S1PR4, SCD5, WIF1, COL4A4, ADRB1, CTSD, SMAD9, RRM2
Column: Table_5.xlsx-kegg_of_Pair-F_vs_Thr-S-Unnamed_12
Caption: In addition, genes involved in amino acid biosynthesis were downregulated by threonine deprivation ( **Supplementary Table 5A**)  Click here for additional data file

Genes (13): E2F1, PLD1, CACNA2D3, MOGAT1, KIT, IL10RA, CLDN5, GADD45A, COL18A1, CSF3R, HSP90B1, TP53I3, GRM5
Column: Table_5.xlsx-kegg_of_Pair-F_vs_Thr-S-Unnamed_13
Caption: In addition, genes involved in amino acid biosynthesis were downregulated by threonine deprivation ( **Supplementary Table 5A**)  Click here for additional data file

Genes (9): GUCY1A2, AOX1, P2RX5, FGF1, LPAR3, LAMB2, KCNQ1, CLDN3, CCNA1
Column: Table_5.xlsx-kegg_of_Pair-F_vs_Thr-S-Unnamed_14
Caption: In addition, genes involved in amino acid biosynthesis were downregulated by threonine deprivation ( **Supplementary Table 5A**)  Click here for additional data file

Genes (6): CTSD, ADRB1, KIT, CSF3R, DUSP5, COL17A1
Column: Table_5.xlsx-kegg_of_Pair-F_vs_Thr-S-Unnamed_15
Caption: In addition, genes involved in amino acid biosynthesis were downregulated by threonine deprivation ( **Supplementary Table 5A**)  Click here for additional data file

Paper: PMC6688585
